Paper: PMC9036134 (part 21 of 32)
Gene lists read by software from the paper's tables and supplementary files (Rummagene). Names were converted to human gene symbols, whatever the organism studied; row order is not kept.

Column: mmc7.xlsx-TableS6-Unnamed_10
Caption: We performed MEGENA on the transcriptomic data corresponding to each sex (Tables S5 and **S6**)  Table S6. Male ferrets: MEGENA network module composition, related to Figure 4
Genes (639): AACS, ABCA1, ABCA3, ABCB10, ABCC4, ABCD1, ABCG1, ABHD2, ACOX1, ACP6, ACSS3, ADD3, ADGRE5, ADGRG6, ADIPOR1, ADPRM, AEBP1, AGA, AHCTF1, AHI1, AKT2, ALDH18A1, ALDH1A1, ALDH5A1, ALG13, AMMECR1, ANK2, ANKRD16, ANTKMT, AP1G1, AP2A1, AP2B1, APEH, APOBEC3H, APOBR, AQR, ARFRP1, ARHGAP15, ARHGEF2, ARID5A, ARL11, ARMC10, ARPP19, ARRDC3, ARRDC5, ARSB, ARVCF, ASB2, ATAD2B, ATL3, ATMIN, ATP6V0E2, ATP6V1F, ATPAF1, ATXN7L3, B3GNT4, BCL7B, BDH2, BFSP2, BICD1, BIN1, BIRC3, BLOC1S3, BSCL2, BUD13, BYSL, C1QTNF12, C1orf56, C5orf63, CABLES1, CALCOCO2, CALCRL, CAMK2G, CAMLG, CAMSAP1, CAMSAP3, CAMTA1, CASP12, CAST, CCDC127, CCDC137, CCDC141, CCDC149, CCDC163, CCDC171, CCDC28A, CCDC69, CCM2, CCND3, CCNY, CCS, CD101, CD14, CD180, CD53, CD7, CDA, CDC37, CDC42BPG, CDK2, CDKN1A, CELSR3, CENPO, CFAP119, CFAP53, CHPF, CHSY1, CHURC1, CHURC1-FNTB, CLEC12A, CLK3, CLTB, COPA, COPG2, COQ4, CPQ, CRLS1, CSDE1, CSNK1G3, CSPP1, CSRNP1, CTDNEP1, CTPS1, CTSB, CTSS, CTU2, CYB5R1, CYB5R4, CYBB, CYLD, CYP11A1, CYTH4, D2HGDH, DAPP1, DAZAP2, DCDC2B, DCUN1D3, DDX39A, DENND4B, DENND6A, DERL2, DESI2, DGKH, DHX38, DHX40, DHX8, DHX9, DIAPH2, DICER1, DIS3L, DMPK, DNAH5, DNAJB12, DNMT1, DOCK7, DOCK8, DPAGT1, DPH3, DRAM1, DRC4, DTNBP1, DTYMK, DYNLL1, DZIP3, EBP, ECD, EIF1, ELP6, EMC6, EML3, ENDOV, EOGT, ESYT2, ESYT3, ETV6, EWSR1, FADD, FAM131A, FAM32A, FAM53B, FAN1, FARP1, FAS, FBH1, FBRS, FBXW11, FCER1G, FCGBP, FCRL2, FDXACB1, FEM1C, FEZ2, FIS1, FKBP15, FLACC1, FLOT1, FLT4, FMO4, FNBP4, FOXN3, FRS2, FSTL3, FUCA2, FUT4, GAB2, GABARAP, GAL3ST4, GCA, GCC1, GCLM, GCNT2, GDPD1, GID8, GLI4, GLT8D1, GMEB2, GNA13, GNS, GOLGA5, GOLPH3L, GORASP2, GOT1, GPR68, GPR87, GPRIN1, GPX7, GRB10, GSDMA, GUCY2C, HAL, HDAC8, HEATR4, HIVEP3, HLX, HNRNPF, HNRNPH3, HPS6, HS6ST1, HSD17B1, HSPH1, IER2, IFNLR1, IFT46, IFT54, IGFBP7, IGSF6, IL17RB, IL27RA, IL2RA, IL6R, ILRUN, IMMT, IMP3, INTS1, INTS10, INTS14, IP6K1, IQCC, IQGAP2, IRGQ, ITGAM, ITM2B, ITPA, JCAD, JMJD6, JOSD2, JUNB, KANK3, KCP, KCTD7, KDSR, KEAP1, KHDRBS1, KLF6, KLHDC2, KLHL25, KMT5C, KXD1, KYAT3, L1TD1, LAMP1, LAMTOR2, LAMTOR3, LAP3, LARGE1, LAT2, LCLAT1, LCP2, LETMD1, LGMN, LIN7A, LIN7B, LPIN2, LPXN, LTAP1, LYN, MAB21L3, MACIR, MAEA, MAFF, MAFK, MALT1, MAP3K15, MAPRE1, MAPRE3, MARCKSL1, MARK3, MAT2A, MCM8, MCTP2, MED29, MERTK, METAP1D, METTL25, MIDEAS, MISO1, MLNR, MMP12, MPPE1, MRPL12, MRPL58, MRPS18B, MRPS9, MS4A3, MSANTD2, MSL3, MSR1, MTFP1, MTMR6, MYD88, MYG1, MYH11, NAGLU, NAMPT, NATD1, NBAS, NCF1, NCOA1, NDE1, NDST1, NECAP2, NF2, NFE2L2, NFRKB, NKTR, NMNAT1, NMUR1, NPEPL1, NPHP1, NPRL3, NR3C1, NSDHL, NSMAF, NT5E, NUB1, NUP54, NVL, OCIAD2, OCRL, ODC1, OFD1, ORC3, ORC5, OSBPL7, OSCP1, OSM, OXER1, P3H1, PAK5, PALM3, PAQR7, PARP8, PARVG, PAXIP1, PAXX, PCBD1, PCBP1, PCCB, PCGF5, PCOLCE2, PCSK4, PDCD1LG2, PDE4DIP, PDE8B, PDZD2, PFKL, PGAP4, PGM1, PGPEP1, PHETA2, PHF10, PHF19, PHF21A, PIAS3, PIM1, PINX1, PIP5K1B, PKD1, PLA2G12A, PLCL2, PLEKHO1, PM20D2, PNRC1, POGLUT2, POGLUT3, POLB, POLD1, POLDIP2, POMK, PPA1, PPM1B, PPM1N, PPP1R11, PPP1R15A, PPP1R7, PPP2R2D, PRIM2, PRKCD, PRMT7, PRMT9, PRPF8, PRR7, PRSS57, PRUNE1, PSEN1, PSMA6, PSMB5, PSMD8, PSME4, PTBP1, PTGER2, PTK2B, PWWP2B, RAB14, RAB23, RAB28, RAB3A, RAB3GAP2, RAB5C, RAB7A, RAB8A, RAB9A, RAC2, RAD51D, RANBP9, RASSF2, RASSF5, RBMS1, RBPMS, RCC1, RCN3, RELA, RFXAP, RHOT2, RINL, RIOX1, RNF114, RNF115, RNF125, RNF169, RPA1, RPP25L, RPS6KA5, RTN4, SAE1, SAMD8, SASH1, SAXO6, SCARB1, SCD5, SCNN1A, SEC62, SEMA7A, SEPHS2, SEPTIN8, SERINC5, SERTAD3, SGMS2, SH3BGRL, SH3BP1, SH3BP2, SHC1, SHPK, SLC12A2, SLC12A7, SLC15A3, SLC22A15, SLC22A4, SLC25A13, SLC25A37, SLC25A4, SLC27A5, SLC35D1, SLC35F6, SLC37A4, SLC43A3, SLC4A2, SLIT1, SLK, SMARCAL1, SMNDC1, SMPD3, SNAP23, SNRNP48, SNU13, SNX13, SNX3, SNX9, SOS1, SPEF1, SPHK2, SPRYD7, SPSB1, SPSB3, SPTAN1, SRI, SRRT, SRXN1, SS18, SSRP1, STAM2, STAT3, STAU1, STIM1, STK16, STK25, STK4, STRIP1, STX11, STX17, STX7, SUN1, SVEP1, SYNJ1, SZRD1, TAB1, TAB2, TAFA3, TAL1, TALDO1, TAOK3, TBC1D1, TBC1D13, TBC1D17, TBC1D25, TBPL1, TCEAL1, TCP11L2, TENT4B, TESK2, TFEC, THAP4, THOP1, THUMPD2, THYN1, TIFAB, TIPIN, TIRAP, TKT, TLR2, TMBIM6, TMCO6, TMEM106A, TMEM161A, TMEM164, TMEM37, TMEM38A, TMEM38B, TMEM43, TMEM50A, TMEM59, TMEM71, TNFAIP2, TNFRSF14, TNFRSF1A, TNK1, TOMM40, TOP1, TRIB1, TRIM3, TRIM37, TRIM44, TRIM65, TRIO, TRPM5, TRPV2, TSC22D3, TSHZ1, TSPYL4, TTC38, TTLL1, TTLL12, TTLL7, TUBB6, TUBG2, TVP23A, TXN, TXNIP, UBALD1, UBP1, UBXN11, UFSP2, UNC93B1, USP30, USP35, USP48, USP5, VPS26C, VPS36, VPS41, VTI1A, WDR26, WDR45, WDR45B, WDR53, WSCD2, XYLB, YY1, ZBTB22, ZBTB45, ZBTB47, ZC2HC1C, ZC3H12A, ZC3H7A, ZFAT, ZFP36, ZFP36L2, ZMAT5, ZNF18, ZNF276, ZNF362, ZNF428, ZNF436, ZNF48, ZNF532, ZNF613, ZNF710, ZRANB1, ZSCAN2

Column: mmc7.xlsx-TableS6-Unnamed_11
Caption: We performed MEGENA on the transcriptomic data corresponding to each sex (Tables S5 and **S6**)  Table S6. Male ferrets: MEGENA network module composition, related to Figure 4
Genes (261): ABCA2, ABCB8, ABCF3, ABHD17B, ABI3BP, ACAP2, ACD, ACTL7A, ACTR3, ADNP2, ALDH4A1, ALOX12, ANKRD23, ANKRD52, ANKS6, AP5S1, ARHGAP33, ARMC7, ARPC3, ASF1A, ATF6B, ATG16L2, ATG5, ATP6V1D, B9D1, BCL9L, BRF1, BTBD1, C1R, C21orf58, C5orf15, C5orf34, C8orf82, CAPZA1, CBFA2T2, CCDC82, CELSR2, CEP76, CLCN6, CLIP3, CNBD2, CNTROB, COPS2, COQ10B, COX11, CPSF4, CPTP, CREBL2, CRIP2, CRLF3, CUL4B, CUL7, CYB5R3, CYRIB, DISC1, DLG4, DMWD, DPM1, DPP8, DPY19L4, DUSP22, DYNC2I2, DYNLT3, EHMT2, EIF2S2, EIF4ENIF1, ELAC2, ELK1, EMC2, ERP44, FANCF, FASN, FBRSL1, FBXO15, FKBPL, FNTA, FOXK1, FYRD1, GCC2, GIPC1, GNAI3, GNG12, GOLGA3, GOLPH3, GPATCH2, GPBP1, GTF2E2, GXYLT1, HAUS7, HCCS, HINFP, HPS5, HSPBP1, HYCC1, IGFALS, INSIG2, IRAK1, KCNJ11, KDM8, KHSRP, KIAA0753, KIF3C, KIF5B, KLC2, KRIT1, LONRF1, LRIF1, LRP3, MAP4K1, MICU2, MIER1, MIER2, MITD1, MLLT1, MLLT6, MMADHC, MRPL4, MTDH, MYL12B, MYO19, MYO1C, NACC1, NAXE, NBN, NCDN, NDUFB5, NDUFS7, NGLY1, NIPA2, NIPSNAP3A, NISCH, NRDC, NUMA1, NUS1, ORC4, PAFAH1B1, PAFAH1B2, PARS2, PDCD10, PELP1, PEX10, PGAM5, PI4KA, PIGH, PLA2G6, PLXNB2, PNPLA7, POGZ, POLR2D, POMP, PPIP5K2, PPP2CA, PPP2CB, PPP2R5A, PPP6C, PRDM15, PRELID3B, PROSER1, PROSER3, PSCA, PSMC6, PSMD3, PTP4A1, PTPRC, PUM2, PYGO2, QTGAL, RAB18, RABL6, RAD23B, RAD9A, RAI1, RALGDS, RAP1B, REPIN1, RHOF, RLF, ROCK1, RPAP2, RPTOR, RSRC2, SACM1L, SCAF4, SCAPER, SCRIB, SEC24A, SEC63, SETD1A, SGSM1, SIGIRR, SLC38A2, SLC38A6, SMARCD1, SMC1B, SMPD4, SNRPA, SNX10, SNX16, SNX2, SP3, SPATA21, SPMAP2L, SPMIP3, SPTBN2, STAG2, STK11IP, STK17A, STXBP3, SUCO, SUGT1, SYMPK, SYPL1, TANC2, TANK, TAX1BP1, TBC1D23, TBC1D7, TECR, TES, THOC7, TKFC, TMCO1, TMEM175, TMEM42, TMEM68, TMEM8B, TMEM9B, TNPO2, TOB2, TOMM34, TRA2A, TRAM1, TRIM26, TRIM68, TSPAN4, TWF1, UBE2D1, UNC50, USP33, USP36, VPS11, WAC, WBP4, WDR59, YIF1B, YIPF4, YTHDC1, ZBTB4, ZDHHC20, ZDHHC8, ZMYND11, ZMYND8, ZNF263, ZNF282, ZNF319, ZNF350, ZNF394, ZNF500, ZNF662, ZNF746, ZNF76

Column: mmc7.xlsx-TableS6-Unnamed_12
Caption: We performed MEGENA on the transcriptomic data corresponding to each sex (Tables S5 and **S6**)  Table S6. Male ferrets: MEGENA network module composition, related to Figure 4
Genes (462): A1BG, ABHD6, ACRV1, ACVR1, ADCK5, ADGRB1, ADGRB2, ADGRL2, ADK, AICDA, AKR1B1, ALPK2, AMACR, AMZ2, ANK3, ANKRD6, AP3M2, AP5Z1, ARHGAP42, ARHGEF10, ARHGEF5, ARL4C, ATG14, ATP1B1, AUTS2, AVPI1, AXIN2, AZGP1, B4GALT4, BACE2, BAIAP3, BCL11B, BCL2, BICDL1, BMP4, BMPR1A, BNIP2, BTBD3, C6orf47, CACNB3, CADPS2, CAMK4, CAND1, CAPSL, CCDC27, CCDC8, CCHCR1, CCND2, CCR7, CD2, CD247, CD27, CD28, CD3D, CD3E, CD3G, CD4, CD40LG, CD5, CD6, CD84, CD8A, CD8B, CD99L2, CDC50B, CDK6, CEP72, CERK, CHD3, CHST2, CHTF18, CLIC6, CLIP4, CMA1, CNKSR3, CNNM2, CRY1, CSGALNACT1, CTBS, CTSF, CTSW, DAPL1, DBP, DCAKD, DCLRE1B, DDR1, DELE1, DENND2D, DFFA, DGKA, DGKZ, DIP2C, DIXDC1, DNAAF9, DNAH2, DNAH7, DOCK6, DOK1, DPP4, DTNB, DTX1, DUSP4, DYNC2I1, DYNLL2, EDAR, EEIG1, EFNB1, EFS, EHMT1, EIF2AK2, ELAPOR1, ELOVL4, EMP1, EMP3, ENO2, ENPP5, ENTPD5, EOMES, EPS8L3, ESR2, EVL, F2R, FAM227B, FASTKD3, FBXL6, FBXO25, FDFT1, FGFR1, FKBP9, FLNB, FLT3LG, FRMD6, FST, FUT8, GALK2, GATA3, GATM, GCNT7, GDPD5, GIT1, GNAI1, GNAL, GNB1L, GNPTG, GPR155, GPR171, GPR174, GPRASP2, GPRASP3, GPRC5C, GPRIN3, GPSM1, GRAMD2B, GTPBP3, GTPBP8, HMGN1, HR, HRH2, HS3ST3B1, HSD17B4, HSPB6, HTRA2, IKBKE, IL17RC, IL17RE, IL6ST, IL7R, INPP4B, ISLR, ITGA2, ITGAE, ITK, ITM2A, ITM2C, JADE2, JAKMIP1, JAKMIP2, JMJD4, JPH1, KBTBD6, KCNA2, KCNA3, KCNN4, KCNQ4, KCTD10, KIF16B, KIF7, KIFC2, KIRREL1, KLF3, KLF9, KRABD3, KRABD4, LAMA3, LAT, LAX1, LCK, LDLR, LDLRAP1, LEF1, LIX1L, LMNA, LPAR5, LRFN4, LRP12, LSS, LYSMD4, MAGED2, MAMDC2, MAN1C1, MANEAL, MAPKBP1, MAPRE2, MAPT, MBLAC2, MCM5, MDK, MED15, METTL22, METTL27, MLLT11, MLLT3, MMEL1, MMP14, MPZL2, MROH8, MSH6, MTBP, MTERF2, MTHFD1L, MYCN, NAGPA, NALF2, NAV2, NCALD, NCKAP5L, NCOR2, NDC1, NELFCD, NFIA, NOTCH3, NOXO1, NPAS2, NPHP4, NPL, NR3C2, NRP1, NRXN2, NSFL1C, NSUN2, NTPCR, NUDT2, NUP88, NYNRIN, OSBPL6, P2RX7, PAFAH1B3, PANK1, PAPLN, PAQR6, PARD3, PASK, PCDHGA4, PCDHGA7, PCED1B, PDE2A, PDE4D, PDIA3, PDLIM1, PFKM, PHTF2, PIANP, PIGQ, PIK3R3, PLAGL1, PLB1, PLCG1, PLCL1, PLEKHA1, PLXNB1, PLXND1, PMEL, PMEPA1, PNMA6A, PNMA8A, PODN, POLE, POMGNT1, POP5, PPCS, PPFIA4, PPP1R16B, PRDM11, PRDM16, PRDX4, PRKACB, PRKCH, PRKCQ, PROM1, PRPF40B, PRSS22, PRSS27, PRXL2B, PTK7, PTPN6, PTPRF, PTPRU, PVRIG, R3HDM1, RAB11FIP3, RANGAP1, RAPH1, RASEF, RBL1, RBM4B, RCAN3, RCC1L, RFC2, RGCC, RGS11, RILPL1, RNASEH2B, RNF157, RPH3AL, RPP25, RPUSD3, RYK, SACK1G, SAP130, SATB1, SCG5, SCLY, SCMH1, SCN8A, SDC3, SERPINB8, SERPINE1, SESN2, SETD3, SETD6, SETMAR, SFXN3, SH3RF1, SHROOM1, SIDT1, SIRT5, SKAP1, SLA2, SLAMF6, SLC16A5, SLC22A17, SLC25A23, SLC30A5, SLC35F2, SLC39A14, SLC39A6, SLC49A4, SLC5A6, SMAD6, SMAD7, SMARCA2, SMYD5, SNCB, SNX11, SOCS2, SOCS5, SOX13, SOX8, SPATS2L, SPINDOC, SPN, SPNS1, SPOCK2, SRD5A1, SSBP4, STAMBPL1, STAT4, STIM2, STK39, STKLD1, STS, SUSD3, SYNE2, TAC1, TAF5L, TANC1, TBC1D10B, TBX18, TCEA3, TCF19, TCF20, TCF7, TESPA1, TEX2, THEMIS, TIAM1, TICRR, TIE1, TLE1, TLE5, TMEM120B, TMEM123, TMEM150C, TMEM156, TMEM171, TMEM204, TMEM59L, TMEM64, TMEM65, TMEM9, TNFRSF18, TNFRSF25, TNFRSF4, TNFSF11, TNIK, TNXB, TOX, TOX2, TP53INP1, TPPP3, TRAT1, TRERF1, TRIM32, TRIM46, TRIP12, TSHZ3, TTC34, TXK, TXNDC12, UBASH3A, UBE2E3, UBL7, USP46, VAMP1, VANGL2, VOPP1, VPREB1, VPS4B, VWA5B2, WASHC5, WIPF3, XYLT2, YWHAH, ZAN, ZAP70, ZC3H12D, ZCCHC14, ZDHHC7, ZFYVE19, ZFYVE28, ZFYVE9, ZNF114, ZNF205, ZNF449, ZNF507, ZNF512B, ZNF584, ZNF667, ZNF774, ZNF821, ZNRF3, ZSCAN10

Column: mmc7.xlsx-TableS6-Unnamed_13
Caption: We performed MEGENA on the transcriptomic data corresponding to each sex (Tables S5 and **S6**)  Table S6. Male ferrets: MEGENA network module composition, related to Figure 4
Genes (269): ABCA8, ACTL6B, ACVR1B, ADA, ADAMTS13, ADNP, ALDOA, ALG14, ALKBH1, AMER1, AMMECR1L, ANGEL2, ANKH, ANLN, APP, ARMC12, ARPC1B, ASAP3, ASPHD2, ATP2B4, AURKAIP1, BAD, BANP, BCKDK, BCOR, BLOC1S4, C19orf38, C1GALT1C1, CADM1, CAPS2, CAPZB, CARD9, CCDC88A, CCR2, CCR5, CDC16, CFAP74, CGRRF1, CHD5, CHM, CHTOP, CNTNAP4, CNTRL, CORO1B, CORO1C, CPM, CPSF7, CRACR2B, CRELD2, CSRNP2, DDHD2, DDOST, DDX11, DDX39B, DNASE1L1, DNTTIP1, DOLK, DORIP1, DYRK4, E2F4, EDRF1, EGLN2, EML5, ENO1, ERGIC1, ERLIN1, ERMP1, ERN1, ESCO1, F13A1, FAM20C, FBXO45, FGF17, FKBP2, FLOT2, FMO5, FOXJ3, FSD2, FXYD5, G6PD, GABPA, GALNT3, GBA1, GFOD2, GGT5, GJA10, GLB1, GLE1, GNE, GOLGA4, GOLGB1, GOLIM4, GRPEL2, H6PD, HEG1, HMGA2, HPCAL1, HPS1, HSD3B7, IDE, IER5L, IGF2BP3, IGSF8, IL11RA, IL12RB1, IL1R1, IL1R2, ING3, IRS2, JDP2, KIF13A, KIF26A, KLHL12, KSR1, LDHA, LRG1, LRMDA, LRRC34, LRRC75B, LYPLA2, MAP3K4, MAP3K6, MAP9, MAPKAPK3, MARK4, MED19, MEDAG, MFN2, MRAS, MTHFD1, MUC5AC, MVD, MYO18A, MYO5A, NCF2, NCF4, NCLN, NCR3LG1, NDST3, NDUFS2, NEK4, NIBAN1, NPM2, NPTXR, NTMT1, NUGGC, NUP85, OGFOD3, OTOF, OXNAD1, PAPOLG, PARP3, PAX8, PDLIM4, PDLIM7, PEDS1, PEMT, PGGT1B, PHF20, PHLDB3, PIDD1, PITPNA, PKM, PLOD1, POU2F3, PPIC, PPM1H, PPP4C, PRELID1, PRICKLE3, PRPF4, PRR5, PTGDR, PTGES2, QTRT2, RAD1, RAD9B, RBKS, RBM6, RETN, RIN3, RNF217, RPP14, RRP1B, RSPH3, RTF1, S100A4, S100P, SACK1H, SCAF8, SCAND1, SDHC, SEMA6B, SFPQ, SFXN5, SH3TC1, SIPA1L3, SIRT1, SLC25A28, SLC25A38, SLC2A9, SLC35E4, SLC38A12, SLC46A3, SLCO3A1, SMG6, SNTB2, SUCLG1, SURF4, TBC1D22B, TBC1D9B, TBXA2R, TEFM, TEKT2, THEM4, THUMPD1, TIGD7, TLK1, TMA16, TMEM179B, TMEM223, TMEM45B, TMEM54, TNRC6A, TNS3, TRAM2, TRIM13, TRIP11, TRMT10C, TRMT6, TRPM4, TSPO, TTC3, TTC4, TXNRD1, UAP1L1, UBOX5, UBTD1, UQCC1, VCAN, VEZF1, VIM, WDR73, WDR89, WFDC3, WIPI1, ZBTB3, ZDHHC24, ZFP14, ZFP28, ZFP82, ZKSCAN4, ZMAT1, ZMIZ1, ZNF180, ZNF26, ZNF3, ZNF304, ZNF484, ZNF496, ZNF550, ZNF558, ZNF567, ZNF620, ZNF658, ZNF691, ZNF79, ZNF846, ZSCAN21

Column: mmc7.xlsx-TableS6-Unnamed_14
Caption: We performed MEGENA on the transcriptomic data corresponding to each sex (Tables S5 and **S6**)  Table S6. Male ferrets: MEGENA network module composition, related to Figure 4
Genes (346): ABCA5, ACACB, ACTR1A, ADAMTS7, ADCK1, ADCY9, ADCYAP1R1, ADGRG5, ALCAM, ALKBH3, ALOX15, ANKAR, ANKRD13D, ANKRD65, ANTXR1, AP1B1, ARHGAP17, ARID1B, ARPC5L, ARPP21, ARSI, ASB13, ASMTL, ATP2B3, ATP6V1G3, B3GNT5, B3GNT7, BCAS4, BCL11A, BCL2L13, BCL7A, BCO2, BEGAIN, BEND5, BLK, BLNK, BMP2, BTK, C14orf93, CALML6, CAMK1, CAMK2A, CARMIL3, CBX2, CCDC25, CCDC86, CCM2L, CCNK, CCR3, CCR6, CD19, CD200, CD22, CD38, CD40, CD72, CD74, CD79A, CD79B, CDK5R1, CDK9, CECR2, CELSR1, CHST3, CIITA, CLEC17A, COBLL1, COL6A3, COQ8A, COQ8B, CRTAM, CSTF2, CTDSPL, CTSG, CTSH, CUTC, CUZD1, CXCR5, CYB561A3, CYB5D2, CYP2B6, CYSLTR1, CYTH3, DCLRE1C, DCTD, DCTN1, DHRS7, DHRS9, DHX32, DHX35, DKK1, DNA2, DNAJA3, DNAJB6, DNAL1, DNASE1, DUSP26, DUT, EAF2, ELL3, ELOVL5, ENPP6, ENTREP3, EPN2, EPO, EPS15L1, EPX, ERCC2, FAAH, FAM167A, FAM219B, FAM3A, FAM43A, FAM53A, FBLN5, FCMR, FCRL1, FCRL3, FCRL5, FCRLA, FGD2, FKBP7, FLAD1, FNDC5, FZD2, GAB1, GALK1, GALNS, GALNT7, GLIPR1L2, GPC2, GPN2, GRB7, GRK3, GSAP, GTF2E1, GTF2F2, HAAO, HDDC2, HEYL, HIP1R, HLA-DMA, HLA-DOB, HLA-DRA, HRH4, HVCN1, ICA1, IDNK, IFITM5, IFT140, IL21R, IL5RA, IMPA2, INKA1, INPP5B, IPO13, IRAG2, IRF8, JADE3, JUP, KANK1, KASH5, KAZN, KCNH3, KCNK13, KCNQ5, KCTD1, KIF12, KLHL14, KLHL20, KLHL3, LHX3, LIG3, LIMD1, LOXL3, LRCH1, LRRC3, LSR, LTBP1, MAB21L1, MAGEH1, MAPK8IP2, MARVELD2, MBD4, MCCC1, MCF2L2, MDC1, MEAK7, MKS1, MMP11, MOAP1, MON1A, MPO, MPPED2, MRGPRF, MRPL34, MS4A1, MSANTD4, MTM1, MTPAP, MYB, MYL4, MYO10, MYO1E, NAGA, NAPSA, NCOA5, NEIL1, NEK8, NFE2L3, NIBAN3, NKPD1, NKRF, NOPCHAP1, NOXA1, NR2F6, NXPH3, OGG1, OTOG, PACC1, PACRGL, PAFAH2, PAK4, PAM, PAX5, PBK, PBXIP1, PCGF2, PCSK7, PEA15, PGAP6, PGF, PISD, PITPNM1, PLCG2, PLD4, PLEKHA2, PLEKHA6, POLR1E, PORCN, POU2AF1, POU2F2, PPARA, PPEF2, PPP1R1B, PRG2, PROX1, PRR30, PRSS12, PSRC1, PTDSS1, PVR, PXDN, PYM1, RAB44, RAB4A, RAD51B, RAG1, RAG2, RAPGEF1, RAPGEFL1, RASD1, RASSF1, RASSF9, RECK, RETREG2, RHOBTB2, RNF122, RNF215, RPH3A, RRH, RRP8, SARDH, SCIMP, SDC4, SELENBP1, SELENOW, SEMA4C, SFRP5, SH2D6, SH3BP5, SHD, SHMT2, SLC15A2, SLC22A3, SLC25A25, SLC38A11, SLC45A3, SLC68A1, SLX4, SMURF1, SOX5, SPATA24, SPOP, ST14, STAP1, STX3, SULF2, SWAP70, SYN2, SYNGR1, SYVN1, TARS3, TCF3, TEF, TERT, TESC, TGIF1, TGM2, TMEM120A, TMEM132A, TMEM255B, TMEM278, TMPRSS6, TMTC2, TNFRSF21, TNFSF4, TOP3B, TP53I3, TP73, TRAPPC6A, TRIM45, TRIM62, TSACC, TSPOAP1, TUBB3, TXNDC16, UQCC2, USP2, UST, UTP6, VAV2, VPS18, VPS52, VWA1, WDFY4, ZBTB24, ZBTB5, ZDHHC14, ZNF133, ZNF318, ZNF385C, ZNF502, ZNF592, ZNF70, ZNF879

Column: mmc7.xlsx-TableS6-Unnamed_15
Caption: We performed MEGENA on the transcriptomic data corresponding to each sex (Tables S5 and **S6**)  Table S6. Male ferrets: MEGENA network module composition, related to Figure 4
Genes (111): ABL1, ACSL6, ADGRA3, ADGRG1, AFAP1L2, AGFG2, AMOT, APOE, ARIH2, BAMBI, BCAS1, BCAT1, BHLHA15, C1orf54, C7, CCDC102A, CCL5, CCR10, CD70, CD80, CDCA7, CDON, CFAP54, CHCT1, CISH, CLDN5, CLDND2, CLSTN3, COL1A1, COL1A2, COL3A1, CSNK2A2, CUX2, DCSTAMP, DERL3, DKKL1, DNAH3, DOK4, DRC1, DSP, FASLG, FKBP11, FSCN1, FXYD2, GLA, GMPPB, GNLY, GOLM1, GPR55, GRHL1, GRPR, GZMA, GZMB, GZMH, GZMK, HAVCR2, HSPG2, HTRA1, IL2RB, INHBB, ITPRIPL1, JCHAIN, KCNMA1, KCNS3, KLRD1, KLRF1, MFGE8, MYBL2, MZB1, NCR1, NCR2, NKG7, NOS2, NYAP1, PBX3, PKHD1L1, PODNL1, PRF1, PRKCI, PTPN4, RAB19, RAB30, RAPGEF3, SAMD3, SDHAF3, SDK2, SEC11C, SEPTIN12, SFTPB, SH2D2A, SIGLECL1, SLAMF7, SLC17A9, SPARC, SPATS2, SPNS2, SPRY2, SRM, STMN2, SYTL2, TACR1, TAGLN3, TBKBP1, TBX21, THAP8, THSD7B, TIGIT, TNFRSF17, UAP1, UCK2, XBP1

Column: mmc7.xlsx-TableS6-Unnamed_16
Caption: We performed MEGENA on the transcriptomic data corresponding to each sex (Tables S5 and **S6**)  Table S6. Male ferrets: MEGENA network module composition, related to Figure 4
Genes (156): ABCG2, AGRN, AHCYL2, AHSA1, AIDA, AKAP17A, ALDH7A1, AMOTL2, ANAPC5, AP1AR, ARHGAP32, ARHGAP45, ARHGAP6, BORCS6, C4orf33, CA4, CACTIN, CASS4, CCDC12, CCDC18, CCNE1, CCNQ, CD34, CD83, CEPT1, CHST15, CLIC5, CORO6, CREB3L4, CRYBG3, CSNK1E, CSNK1G2, CTR9, CXCL8, CYP27B1, DDX59, DECR1, DEF6, DENND5B, DNPEP, DOP1B, EHBP1, ELP3, EML6, ENPP4, ERBB3, ERF, ERP29, FAM234B, FAM78A, FAM8A1, FIGNL1, FYCO1, GNL3L, GPD2, GPT2, HDAC6, HECW2, HOMER1, HSPBAP1, IRS1, IVNS1ABP, KARS1, KLHL6, LAMP3, LDAH, LGALS12, LTA4H, MAP2K1, MARCHF9, MDM2, METTL1, METTL4, MRPL54, MTMR7, MVB12B, MXD4, MYL10, NCR3, NEU1, NEURL3, NFX1, NHSL3, ORC6, OTUD4, PCMTD2, PER1, PLAC8, PNPT1, PPIH, PPM1F, PPP1R35, PTDSS2, PTPMT1, PTPN11, PTRH1, RAD50, RASAL3, RBMX, RCHY1, RELL1, RETSAT, RFX5, RGMB, RGS14, RHBDD1, RHBDF1, RNPEPL1, RRM2B, RSPH1, RUNX1T1, S1PR4, SCML2, SCN2B, SDHAF4, SEMA4D, SETDB2, SINHCAF, SIRAL1, SLC35G1, SLC37A3, SMAD3, SMU1, SPAST, SREK1, SUOX, TATDN3, TCF4, TENM3, TET1, TGIF2, TLR7, TM7SF3, TMEM106C, TMIGD2, TMT1A, TNFRSF12A, TNFRSF13C, TPST2, TRMO, TSR1, UBE4B, UQCC2, USP42, UVRAG, VEGFA, VEGFB, VPS35, WAS, WDR77, ZBTB10, ZBTB9, ZFAND4, ZFYVE21, ZNF410, ZNF75A

Column: mmc7.xlsx-TableS6-Unnamed_17
Caption: We performed MEGENA on the transcriptomic data corresponding to each sex (Tables S5 and **S6**)  Table S6. Male ferrets: MEGENA network module composition, related to Figure 4
Genes (224): ABHD12, ACOT12, ACOT7, ACTR3C, ADAMTS1, ADCY5, ADHFE1, ADPRS, AKAP14, AP1S1, APBB3, APH1A, ARHGEF26, ARHGEF4, ARL3, ARMCX6, ARMH1, AS3MT, ATG10, ATP5PB, ATP6V1A, ATPAF2, ATXN2L, BAG2, BRD8, BRF2, BTAF1, C16orf46, CAPRIN2, CAVIN1, CCDC106, CCDC126, CCDC142, CCDC175, CCDC51, CCDC92, CD2AP, CDH3, CENATAC, CEP68, CHMP6, CHP1, CHST1, CIAO1, CLNK, COG2, COX18, CRTC1, DAPK2, DCTPP1, DDX25, DKC1, DOCK11, DPH7, EDARADD, EFTUD2, ELP2, ENY2, ERCC6L2, FAABTP, FABP4, FANCG, FASTKD1, FBXO24, FIRRM, FNIP2, FOXP1, FZD4, GALM, GALNT6, GAR1, GLS, GNA11, GPD1, GRIK5, GTF2H3, GTF3C2, GTPBP4, HEATR1, HIVEP2, HNRNPH1, HSD11B1L, HSD17B12, IDUA, INCA1, INTS6L, ISG20L2, ITGB4, KANSL1, KBTBD3, KIF5A, KLHL22, KPNA5, L3MBTL1, LRRC40, LTA, LUC7L, LZTR1, MAML2, MDM4, MEPCE, MLF2, MMD, MMP7, MMS19, MRNIP, MRPL27, MRPS11, MSS51, MTHFSD, N4BP2, NCBP2, NCMAP, NDUFV3, NEK7, NOL6, NOP2, NOP56, NPC1, NPHP3, NSL1, NUAK1, NUDT8, ORAI1, OSGEP, PABIR2, PCED1A, PCYT2, PDE7A, PDPR, PGBD2, PIGO, PIGS, PJA1, PNN, PNPLA4, PNPO, POLR3D, PPM1K, PPP1R3E, PPRC1, PRKAB2, PRMT5, PRRT1, PRXL2C, PSD, PSMC3IP, PTPRM, PUS7, RBM3, RBM41, REV3L, RGS17, RHOH, RNF2, RPS6KB1, RRS1, RSAD1, SCML4, SCN4B, SEC31B, SEPTIN6, SFXN2, SKIC2, SLC10A1, SLC25A30, SLC30A4, SP140, SPATA31F1, SPATA31G1, SPATA6L, SPPL2A, SPTBN4, SRSF1, SRSF5, SUGP2, SZT2, TADA1, TAF4B, TASOR2, TBCC, TCTN2, TELO2, TGFBR2, TGS1, TIPRL, TM7SF2, TMED9, TMEM17, TMEM205, TMX1, TNFSF8, TOE1, TPM2, TRABD2A, TRAF5, TRIT1, TRMT1, TRMT2B, TSPYL2, UBE2G1, UBE3D, UBL4A, UNC13B, USP40, VIPR1, WDCP, WIZ, XPNPEP3, ZBTB37, ZC3H7B, ZFP69B, ZMYM2, ZMYM3, ZNF157, ZNF239, ZNF317, ZNF473, ZNF582, ZNF786, ZNF8, ZNF84, ZP1, ZZZ3

Column: mmc7.xlsx-TableS6-Unnamed_18
Caption: We performed MEGENA on the transcriptomic data corresponding to each sex (Tables S5 and **S6**)  Table S6. Male ferrets: MEGENA network module composition, related to Figure 4
Genes (265): ABHD13, ABRACL, ACADVL, ACAT2, ACO1, ADH4, ADORA2B, ALG2, ALMS1, ANXA13, ARHGEF15, ARL1, ARL6IP4, ATAD2, ATAD5, ATP5F1A, ATP5MC1, ATP5MC3, ATP5ME, ATP9B, AUNIP, AVEN, BCAP29, BCAR3, BCL2L12, BET1, BOLA3, BORCS8, BRD1, C1QBP, CARD10, CATSPER3, CBFB, CCDC124, CCDC34, CCDC97, CCNYL1, CD2BP2, CDCA4, CDH2, CDKN2C, CENPI, CENPM, CENPT, CENPV, CHAF1A, CHAF1B, CHCHD3, CHEK1, CHGB, CHST7, CIP2A, CKAP2, CMTM3, COPB1, COQ7, COX5A, CPA3, CREB3L1, CTBP1, CTSK, CXCR3, CYB5R5, DAZAP1, DCPS, DERA, DSN1, DYM, DYNC1I2, EIF3M, EIF4A1, ENPP2, ENPP3, EPAS1, ERH, ETFB, EXOSC4, FANCI, FBXO5, FCER1A, FEN1, FHL2, FNDC1, FOSL1, FOXP3, GATA2, GDI2, GEMIN8, GINS3, GINS4, GPR34, GPR82, GPSM2, GRHPR, GSTO1, HASPIN, HJURP, HNRNPA3, HNRNPAB, HPGD, HYPK, ICOS, IDH2, IL3RA, INCENP, ITGB1BP1, KDELR1, KGD4, KIF20A, KMT2B, KMT2E, KNL1, KNSTRN, LARP1B, LIG1, LMAN1, LPL, LRP2, LYPLAL1, MAF, MAP4K2, MCM3, MCM6, MCUB, MDH1, MGST2, MICOS10, MICOS13, MIS18A, MIX23, MME, MMP1, MMP9, MNAT1, MRPL13, MRPL35, MRPL43, MRPL51, MRRF, MS4A2, MTCH2, MTHFD2, MVK, N4BP3, NAXD, NCAPD2, NDOR1, NDUFA10, NDUFA12, NDUFAB1, NDUFB10, NDUFS4, NDUFV1, NRAP, NRROS, NTNG2, NUDT5, ORC1, PAPSS2, PCNA, PCNX3, PEPD, PHB1, PHF2, PHKG2, PHRF1, PIGK, PIP4K2A, PLAA, PLAU, PLK4, PMM1, PMVK, POLR2F, POLR2G, PPIB, PPIL2, PPM1G, PPP2R5B, PRDX1, PRDX3, PRR19, PSMA4, PSMA7, PSMC1, PSMD1, PSMD14, PSMD5, PSMD6, PTGER3, PTPN7, RAN, RANBP3, RCOR3, RECQL5, REXO1, RFC3, RFC5, RHEX, RHNO1, RIDA, RPN1, RPN2, RUVBL1, RWDD2A, S1PR2, SACK1D, SCAF1, SCCPDH, SCO1, SDCCAG8, SDF2L1, SEC13, SEC16A, SERPINF1, SF3A2, SFSWAP, SH2D1A, SHMT1, SIGMAR1, SIL1, SIVA1, SLC18A2, SLC25A3, SLC2A4RG, SLC30A2, SLC39A11, SLC41A3, SMAP1, SMG5, SND1, SNRNP200, SNRPB, SNRPC, SNRPF, SPC25, SPEN, SRP14, SSC5D, STARD3NL, STMN1, STN1, SUCNR1, SUMF1, TMEM237, TOMM22, TSC2, TTK, TUBA1A, TUBB, UBAC2, UCHL3, UFD1, UFM1, VCP, YWHAQ, ZC3H10, ZC3H18, ZNF213, ZNF234, ZNF264, ZNF367, ZNF384, ZNF521, ZNF740

Column: mmc7.xlsx-TableS6-Unnamed_19
Caption: We performed MEGENA on the transcriptomic data corresponding to each sex (Tables S5 and **S6**)  Table S6. Male ferrets: MEGENA network module composition, related to Figure 4
Genes (151): ABCC3, ACER3, ACVRL1, ADA2, ADAP2, ADCY1, ADGRE2, AIFM2, AKAP5, ARHGAP22, ARHGAP31, ARHGEF10L, ARSD, ATPSCKMT, B3GAT2, B3GNT3, BCL2L11, BMP1, BRSK1, BTD, C2CD2L, CAMSAP2, CCDC28B, CD244, CD44, CD93, CEBPA, CFP, CHN2, CLDN1, CMBL, CREB3L2, CSF1R, CYFIP1, DAGLA, DAPK1, DEPTOR, DGLUCY, DNAJC1, DOCK1, DUSP3, DUSP6, EMILIN2, EPS8, EXT2, EZH2, FAH, FCGRT, FGF10, FILIP1L, FLVCR2, FOS, FOSB, GPR35, GUSB, GZF1, HFE, HNMT, HOMER3, HPS4, IDH1, IL10RA, ILDR2, ITGA9, ITGAL, KLF4, KLHL18, L3HYPDH, LIMCH1, LRP1, LTC4S, LXN, MAGEF1, MAPK11, MBOAT1, MGAT3, MGAT4B, MGAT5B, MGST1, MID2, MITF, MPEG1, MTHFR, MYDGF, MYOF, NAAA, NACC2, NCEH1, NLRP3, NOD1, NRBP1, NRP2, NT5DC1, OLFM1, OSBPL1A, P2RY6, PACS2, PAPSS1, PCBP3, PDE8A, PDGFB, PIGT, PLA1A, PLBD1, PLBD2, PLD3, PLXNA1, PNKD, PPARGC1B, PXDC1, RASSF4, RCAN1, RGS12, RHBDL2, RRBP1, SAP30, SEC22C, SERAC1, SESTD1, SGSH, SHTN1, SLC19A1, SLC1A5, SLC26A11, SLC37A2, SLC49A3, SLC6A12, SLC7A7, SLC7A8, SPINT1, SRGAP3, STAB1, STEAP3, TBC1D30, TGFBI, THBD, TIGD6, TM6SF1, TMEM150B, TMEM255A, TNFSF13, TPST1, TTLL5, TTYH2, UBTD2, UEVLD, VLDLR, XG, XPNPEP2, ZCCHC24, ZNF197

Column: mmc7.xlsx-TableS6-Unnamed_20
Caption: We performed MEGENA on the transcriptomic data corresponding to each sex (Tables S5 and **S6**)  Table S6. Male ferrets: MEGENA network module composition, related to Figure 4
Genes (132): ACTMAP, ANKLE1, ASF1B, ASPM, AURKA, AURKB, BARD1, BUB1B, C6orf132, CACNA1B, CAMKMT, CCNA2, CCNB2, CCNB3, CCNF, CDC20, CDC25A, CDC25C, CDC45, CDCA2, CDCA3, CDCA8, CDK1, CENPA, CENPE, CENPF, CENPK, CENPN, CEP55, CHMP4A, CIT, CLSPN, CTLA4, DCK, DEPDC1, DEPDC1B, DIAPH3, DLGAP5, DSCC1, DTL, E2F1, E2F7, E2F8, ECT2, EME1, ERCC6L, ESPL1, EXO1, FABP3, FAM111A, FANCE, FANCM, FOXM1, GALE, GINS1, GTSE1, HMCES, HMMR, IQGAP3, KHDRBS3, KIF11, KIF14, KIF15, KIF18B, KIF22, KIF23, KIF2C, KIFC1, KNTC1, LAG3, LMAN2L, MAD2L1, MASTL, MCM10, MCM2, MCM4, MFSD2A, MKI67, MMP13, MTFR2, NCAPG, NCAPG2, NCAPH, NEIL3, NEK2, NME1, NME7, NUF2, OIP5, PARP6, PARPBP, PCGF1, PCLAF, PDCD1, PKMYT1, PLK1, PMCH, POLD3, POLE2, POLQ, PPP2R1B, PRC1, PRKAR2A, PRR11, RACGAP1, RAD54B, RAD54L, RDM1, RECQL4, RNASEH2A, RRM2, SEC61A1, SERPIND1, SGO2, SHCBP1, SHQ1, SKA1, SKA3, SLC2A10, SLC35B1, SPC24, SSR3, TK1, TOP2A, TPX2, TYMS, UBE2T, UHRF1, WDR62, ZBTB32, ZWILCH, ZWINT

Column: mmc7.xlsx-TableS6-Unnamed_21
Caption: We performed MEGENA on the transcriptomic data corresponding to each sex (Tables S5 and **S6**)  Table S6. Male ferrets: MEGENA network module composition, related to Figure 4
Genes (184): ACRBP, AFF4, AKAP10, ANKIB1, ANKRD40, AP4E1, ARHGAP12, ARID2, ARID4B, ARK2N, ARL5B, ASXL2, ATG2B, ATP10D, ATP2B1, ATXN1L, BICRAL, BRAF, BRWD3, C2orf68, CCDC22, CCNT1, CCNT2, CDK12, CDK5, CDT1, CEP85L, CHD4, CLCN5, CNKSR1, CNOT1, CNOT6L, CPT1B, CSNK2B, CYB5B, DCAF1, DCP1A, DDX3X, DDX41, DDX6, DHTKD1, DR1, DUSP16, EID2B, EIF4E2, EIF5A2, EMD, ENTPD7, ERO1B, EXTL3, EZH1, FAM76B, FEM1B, FHIP2A, FNBP1, GABPB2, GARRE1, GAS2L3, GEN1, GET3, GLG1, GOLGA1, GOT1L1, GPCPD1, GTF2A1, HECTD1, HELB, HYCC2, IKZF2, IMPACT, ITSN2, KBTBD4, KCTD20, KDM3B, KIAA0232, KIDINS220, KIF13B, KLHDC10, KLHL24, KPNA6, KRTCAP2, LNPEP, LYSMD3, MACROH2A1, MAP1B, MED13, MED23, MINDY3, MPP1, MRPL55, MSL2, MTMR9, MYCBPAP, MYSM1, NAA10, NAPG, NCBP3, NCOA3, NELFE, NIN, NSD1, NSMCE1, NUDT17, OGT, OSBPL8, OTUB1, PAN3, PAQR3, PDPK1, PHIP, PKD2L2, PQBP1, PREPL, PSMC5, PTAR1, PTBP3, RAB5B, RANBP17, RASA1, RBBP9, RBL2, RC3H1, RFC1, RFXANK, RNF38, RNPC3, RO60, RPRD1A, RPRD2, RSBN1L, RSF1, SAP18, SF3B1, SF3B4, SLC23A2, SLC24A1, SLC25A36, SLC25A40, SLC25A5, SLC50A1, SMAD4, SMAD5, SMURF2, SNX17, SON, SP4, SPAG9, STRN, STX8, TAOK1, TARDBP, TBL1XR1, TIPARP, TMEM41B, TMEM97, TMPRSS9, TMX4, TNKS, TNKS2, TPPP, TRAPPC2L, TRIM23, TSLIG2, TSTD2, UBR1, UGGT1, UHMK1, USP24, USP6NL, WDR48, WNK1, XRN1, YIPF6, ZBED6, ZBTB33, ZC3H11A, ZDHHC13, ZFC3H1, ZNF148, ZNF200, ZNF445, ZNF518B, ZNF699, ZSCAN29

Column: mmc7.xlsx-TableS6-Unnamed_22
Caption: We performed MEGENA on the transcriptomic data corresponding to each sex (Tables S5 and **S6**)  Table S6. Male ferrets: MEGENA network module composition, related to Figure 4
Genes (158): ABCF1, ACBD5, ADAM11, AGO3, AOPEP, AP2S1, APEX2, ARFGEF2, ARMC1, ATF7, ATG16L1, BBX, BDP1, BIRC6, BLTP3A, C1orf35, C6orf89, C7orf25, CARD6, CD164, CDK13, CHCHD2, CHCHD5, CHD2, CHD8, CHD9, CLIC4, CLOCK, CNOT6, CNTN4, COX5B, DCAF10, DCAF7, DDI2, DENND4C, DISP2, DOCK9, DPM2, DTX4, EEF2K, ELK4, EMC8, EML4, ERCC4, EXOC6B, FBXO21, FKTN, GAPVD1, GCLC, GFPT1, HAS3, HDAC9, HECTD4, HERC2, HMBOX1, HMGXB3, HSBP1, HTT, HUWE1, JMY, JPH3, KLHL9, KMT2A, KNOP1, LEMD3, LRIG2, MACF1, MBNL1, MBNL2, MBNL3, MBTD1, MEA1, MGA, MIB1, MMS22L, MRPL28, MRPL52, MYCBP2, NBEAL1, NCOA7, NDUFA6, NDUFB11, NEDD8, NIF3L1, PARG, PEAK1, PFDN2, PHAF1, PHF6, PIH1D1, PIKFYVE, PPP1R12B, PSMB7, PSMC2, PSMD11, PSMD2, PSME3, PTPRB, PUS10, RASAL2, RBSN, REL, RFK, RFX7, RNF168, RPGRIP1L, SACS, SCN5A, SENP5, SETD7, SHPRH, SKIC3, SLC16A1, SLC35D4, SLC38A9, SLC4A8, SLF2, SMC1A, SOCS4, SOCS7, SRA1, SRP68, THAP9, TMEM131, TMEM203, TNPO1, TP53I11, TRAPPC1, TRIM35, TRRAP, TSC1, TTYH1, UBE2D3, UFC1, USB1, USP53, USP9X, VPS13B, VPS25, VWA7, WDR47, WDR83OS, WNK3, XRCC4, ZBTB21, ZBTB25, ZBTB38, ZBTB40, ZBTB43, ZFYVE26, ZNF106, ZNF248, ZNF281, ZNF398, ZNF623, ZNF783, ZNF800, ZNHIT1
